Paper: PMC6377605
Gene lists read by software from the paper's tables and supplementary files (Rummagene). Names were converted to human gene symbols, whatever the organism studied; row order is not kept.

Column: 41467_2019_8718_MOESM6_ESM.xlsx-S_Data_5_eRPV_features_Affy-Unnamed_1
Caption: from Affymetrix HT Human Genome U133a (Level 2) and Agilent 244K custom gene expression G4**5**  Supplementary Data 5
Genes (11): TIMP3, CAVIN1, EFHC2, LAMP1, GGTLC2, AMOTL2, CUX1, ELP5, FZD1, PDE11A, FOXJ1

Column: 41467_2019_8718_MOESM7_ESM.xlsx-S_Data_6_eRPV_features_Agi-Supplementary_Data_6_Gene_expression_features_from_the_Agilent_G4502A_platform_that_contribute_to_eRPV
Caption: resulting weighted gene lists contributing to eRPV are given in Supplementary Data 5 and **6**  Supplementary Data 6
Genes (14): DRC1, ELP5, CANX, INPP5F, CAVIN1, GRID1, DRC10, CYB561A3, MAF, MARCHF10, IL37, TUBGCP3, GNA12, CLN8
